Paper: PMC9186388
Source: Rummagene, which extracts columns of genes from supplementary tables. Genes are given as human symbols even where the study used another organism, and not in the table's order.

Column: supp_gad.349585.122_Supp_Table_2.xlsx-Upregulated_top_250-Supp_Table_2_Top_regulated_genes_from_mRNA-sequencing_of_human_LSEC_treated_with_growing_or_RAS-conditioned_media_GSE171147
Caption: Supplemental Material
Genes (228): ADAMTS4, ADAMTS9, ADGRE2, AFF3, AKIP1, ALKAL2, ALOXE3, APOD, ATP13A3, B3GNT7, BCL2, BCL2A1, BCL6, BEST1, BMP2, C1R, C1S, C2CD4A, C2CD4B, C3, C6orf58, CAB39, CBLN2, CBR3, CCL2, CCL20, CCL7, CD200, CD69, CEBPB, CEBPD, CFB, CHRDL2, CHST6, CITED4, CLDN14, COL16A1, COLGALT1, COXFA4L3, CP, CPD, CPXM1, CSF2, CSF3, CTSH, CTSS, CXCL1, CXCL2, CXCL3, CXCL5, CXCL6, CXCL8, CYB5R2, CYP3A5, DENND2B, DNAH11, DSE, DUSP16, EBI3, ELF3, ELL2, ENOX1, ERRFI1, F2RL3, F3, FCGR2A, FOSL2, FTH1, GBP2, GBP5, GCH1, GFPT2, GJD3, GK, GPR37L1, GRIA1, GRID1, HAS3, HIVEP2, HNMT, HTR7, HYCC1, ICAM1, ICOSLG, IER3, IFI30, IL12A, IL12RB1, IL18R1, IL1B, IL1RAP, IL32, IL4I1, IL6, IL7R, INSR, IRAK3, IRF8, ISG20, JAG1, JAK3, KCNN2, KIF21B, KREMEN1, KYNU, LACC1, LCN2, LIF, LRG1, LRIG3, LST1, LURAP1L, MAP3K5, MAP3K8, MAPKBP1, MARCHF3, MCF2L2, MCHR1, MED24, MFSD2A, MRGPRX3, MSC, MT1X, MT2A, MTMR11, MTMR7, MYO1B, NABP1, NAMPT, NEURL3, NFKB1, NFKBIA, NFKBID, NFKBIZ, NKX3-1, NNMT, NOCT, NOD2, NPTX2, OLAH, OLFM1, OSGIN2, P2RY6, P4HA2, PAPLN, PARP8, PCDH12, PCDHGA12, PCDHGC3, PDLIM4, PI3, PIM2, PITX2, PLA1A, PLAUR, PLPP3, POU2F2, PPARGC1A, PSMA6, PTGS2, PTK2B, PTX3, PXDN, RAB31, RAC2, RCAN1, RELT, RIN2, RIPK2, RND1, RPA4, S100A3, SAA1, SAT1, SBNO2, SDC4, SELE, SELENOM, SELL, SEMA7A, SERPINA3, SERPIND1, SERPINE1, SGPP2, SLC11A2, SLC12A2, SLC13A3, SLC22A4, SLC25A37, SLC39A14, SLC7A2, SLCO4A1, SOCS1, SOCS3, SP6, SPOCD1, ST6GAL1, STATH, STC2, STEAP1, STEAP3, STUM, SYT9, TACR1, TBXAS1, TCIM, TGFB3, TLR2, TNC, TNFAIP2, TNFAIP3, TNFAIP6, TNFAIP8, TNFRSF11B, TNFRSF19, TNIP1, TNIP3, TRIB1, TRIM36, TTC39C, UGCG, VEGFC, VNN1, VSTM4, WTAP, XKR9, ZC3H12A, ZNF385D

Column: supp_gad.349585.122_Supp_Table_2.xlsx-Upregulated_top_250-Unnamed_1
Caption: Supplemental Material
Genes (224): ADAMTS4, ADAMTS9, ADGRE2, AFF3, AKIP1, ALKAL2, ALOXE3, APOD, ATP13A3, B3GNT7, BCL2, BCL2A1, BCL6, BEST1, BMP2, C1R, C1S, C2CD4A, C2CD4B, C3, CAB39, CBLN2, CBR3, CCL2, CCL20, CCL7, CD200, CD69, CEBPB, CEBPD, CFB, CHRDL2, CHST6, CITED4, CLDN14, COL16A1, COLGALT1, CP, CPD, CPXM1, CSF2, CSF3, CTSH, CTSS, CXCL1, CXCL2, CXCL3, CXCL5, CXCL6, CXCL8, CYB5R2, CYP3A5, DENND2B, DNAH11, DSE, DUSP16, EBI3, ELF3, ELL2, ENOX1, ERRFI1, F2RL3, F3, FCGR2A, FOSL2, FTH1, GBP2, GBP5, GCH1, GFPT2, GJD3, GK, GPR37L1, GRIA1, GRID1, HAS3, HIVEP2, HNMT, HTR7, HYCC1, ICAM1, ICOSLG, IER3, IFI30, IKBKE, IL12A, IL12RB1, IL18R1, IL1B, IL1RAP, IL32, IL4I1, IL6, IL7R, INSR, IRAK3, IRF8, ISG20, JAG1, JAK3, KCNN2, KIF21B, KREMEN1, KYNU, LACC1, LCN2, LIF, LRG1, LRIG3, LST1, MAP3K5, MAP3K8, MAPKBP1, MCF2L2, MCHR1, MED24, MFSD2A, MRGPRX3, MSC, MT1HL1, MT1X, MT2A, MTMR11, MTMR7, MYO1B, NABP1, NAMPT, NEURL3, NFKB1, NFKBIA, NFKBID, NFKBIZ, NKX3-1, NNMT, NOCT, NOD2, NPTX2, OLAH, OLFM1, OSGIN2, P2RY6, P4HA2, PAPLN, PARP8, PCDH12, PCDHGA12, PCDHGC3, PDLIM4, PI3, PIM2, PITX2, PLA1A, PLAUR, PLPP3, POU2F2, PPARGC1A, PSMA6, PTGS2, PTK2B, PTX3, PXDN, RAB31, RAC2, RCAN1, RELT, RIN2, RIPK2, RND1, RPA4, S100A3, SAA1, SAT1, SBNO2, SDC4, SELE, SELL, SEMA7A, SERPINA3, SERPIND1, SERPINE1, SGPP2, SLC11A2, SLC12A2, SLC13A3, SLC22A4, SLC25A37, SLC39A14, SLC7A2, SLCO4A1, SOCS1, SOCS3, SOD2, SP6, SPOCD1, ST6GAL1, STATH, STC2, STEAP1, STEAP3, SYT9, TACR1, TBXAS1, TGFB3, TLR2, TNC, TNFAIP2, TNFAIP3, TNFAIP6, TNFAIP8, TNFRSF11B, TNFRSF19, TNIP1, TNIP3, TRIB1, TRIM36, TTC39C, UGCG, VEGFC, VNN1, VSTM4, WTAP, XKR9, ZC3H12A, ZNF385D

Column: supp_gad.349585.122_Supp_Table_2.xlsx-Downregulated_top_250-Supp_Table_2_Top_regulated_genes_from_mRNA-sequencing_of_human_LSEC_treated_with_growing_or_RAS-conditioned_media_GSE171147
Caption: Supplemental Material
Genes (227): ABCA4, ADAMTS15, ADIRF, ADRB1, AJUBA, AK5, ALDH6A1, ANO2, ANXA2R, APBA1, ARHGAP18, ARL4A, ATP6V0E2, ATP9A, BCAM, C17orf58, C1QTNF3, C2CD4C, CABLES1, CALHM2, CALHM4, CAVIN2, CD226, CDA, CDKN1C, CGNL1, CHADL, CLSTN2, CLYBL, CMBL, COL21A1, COMTD1, CRACR2B, CUBN, CXADR, CYFIP2, CYP4X1, DCLK1, DNAJB4, DNAJC5G, DPEP2, DRC12, DTX4, DUSP4, EFCC1, ELAPOR2, EMCN, ENTPD8, FAM13C, FGF2, FLOT1, FOXN3, FOXP2, FRMD3, FRMD5, FST, GAB1, GAMT, GAS1, GCHFR, GCNT1, GCOM1, GIPC2, GJA4, GJC2, GLRB, GP1BB, GPER1, GPR146, GSE1, GUCY1A1, GUCY1B1, HCFC1R1, HCRTR1, HIF3A, HOXD3, HOXD9, HR, HRCT1, HS3ST1, HTR2B, HYAL1, IGFBP6, IL7, ISYNA1, ITGA11, ITGA6, ITGB4, ITGBL1, JPH3, KAT2B, KCTD12, KHK, KLHL14, KLHL4, KSR2, LDLRAD4, LIMS2, LMO7, LRCH2, LRP11, LRP5, LRRC75A, MAGI1, MALL, MAMLD1, MAP2, MAP2K6, MAP3K14, MEGF6, MERTK, MFAP3L, MFSD6, MPP7, MTMR10, MVB12B, MYLK2, MYO7A, MYRIP, NAA80, NALCN, NEO1, NEXN, NFIB, NID1, NMT2, NOS3, NR3C2, NTN4, NUDT4, NUDT6, NUPR1, OLFML2A, OLFML3, OPRL1, OTC, OTOF, PALMD, PARD6A, PARD6G, PDCD4, PDE1A, PDGFC, PDGFD, PDK4, PDZD7, PHLDB3, PIR, PLCD3, PLCXD2, PLEKHB1, PLPP1, PLS1, PLSCR4, PNPLA7, PPARG, PPL, PPP1R14A, PRICKLE1, PRKCE, PROX1, PURG, RAB11FIP1, RAMP3, RBP7, REEP1, RNF125, RTN4R, RUNX1T1, S100A10, SAMD12, SCNN1B, SEMA4G, SEPTIN5, SESN3, SLC27A2, SLC2A12, SLC30A3, SLC38A4, SLC40A1, SLC44A5, SLC60A1, SMIM10, SNCG, SNED1, SORBS2, SOX18, SPAAR, SPATA18, SRGAP3, STAT1, STK38L, SYBU, SYNC, SYNM, SYT15, TACSTD2, TBX1, TGFA, TGFB2, THEM6, TINAGL1, TLR4, TM4SF18, TM7SF2, TMEM170B, TMEM25, TMT1A, TNFRSF11A, TNFSF4, TNXB, TPD52, TRIM54, TSPAN11, TSPAN2, TSPAN5, TXNRD2, VIM, WASF3, WNT9A, YPEL1, ZCCHC24, ZNF233, ZNF423, ZNF467, ZNF704, ZSWIM5

Column: supp_gad.349585.122_Supp_Table_2.xlsx-Downregulated_top_250-Unnamed_1
Caption: Supplemental Material
Genes (222): ABCA4, ADAMTS15, ADRB1, AJUBA, AK5, ALDH6A1, ANO2, APBA1, ARHGAP18, ARL4A, ATP6V0E2, ATP9A, BAIAP2L1, BCAM, C1QTNF3, C2CD4C, CABLES1, CALHM2, CALHM4, CASP12, CAVIN2, CD226, CDA, CDKN1C, CGNL1, CHADL, CLSTN2, CLYBL, CMBL, COL21A1, COMTD1, CRACR2B, CUBN, CXADR, CYFIP2, CYP4X1, DCLK1, DNAJB4, DNAJC5G, DPEP2, DRC12, DTX4, DUSP4, EFCC1, ELAPOR2, EMCN, ENTPD8, FAM13C, FGF2, FLOT1, FOXN3, FOXP2, FRMD3, FRMD5, FST, GAB1, GAMT, GAS1, GCHFR, GCNT1, GCOM1, GIPC2, GJA4, GJC2, GLRB, GP1BB, GPER1, GPIHBP1, GPR146, GSE1, GUCY1A1, GUCY1B1, HCFC1R1, HCRTR1, HIF3A, HOXD3, HOXD9, HR, HRCT1, HS3ST1, HTR2B, HYAL1, IGFBP6, IL7, ISYNA1, ITGA11, ITGA6, ITGB4, ITGBL1, JPH3, KAT2B, KCTD12, KHK, KLHL14, KLHL4, KSR2, LIMS2, LMO7, LRCH2, LRP11, LRP5, MAGI1, MALL, MAMLD1, MAP2, MAP2K6, MAP3K14, MEGF6, MERTK, MFAP3L, MFSD6, MPP7, MTMR10, MVB12B, MYLK2, MYO7A, MYRIP, NALCN, NEO1, NEXN, NFIB, NID1, NMT2, NOS3, NR3C2, NTN4, NUDT4, NUDT6, NUPR1, OLFML2A, OLFML3, OPRL1, OTC, OTOF, PALMD, PARD6A, PARD6G, PDCD4, PDE1A, PDGFC, PDGFD, PDK4, PDZD7, PHLDB3, PIR, PLCD3, PLCXD2, PLEKHB1, PLPP1, PLS1, PLSCR4, PNPLA7, PPARG, PPL, PPP1R14A, PRICKLE1, PRICKLE4, PRKCE, PROX1, PURG, RAB11FIP1, RAMP3, RBP7, REEP1, RNF125, RTN4R, RUNX1T1, S100A10, SAMD12, SCNN1B, SEMA4G, SESN3, SLC27A2, SLC2A12, SLC30A3, SLC38A4, SLC40A1, SLC44A5, SLC60A1, SNCG, SNED1, SORBS2, SOX18, SPATA18, SRGAP3, STAT1, STK38L, SYBU, SYNC, SYNE3, SYNM, SYT15, TACSTD2, TBX1, TGFA, TGFB2, TINAGL1, TLR4, TM4SF18, TM7SF2, TMEM170B, TMEM25, TMT1A, TNFRSF11A, TNFSF4, TNXB, TPD52, TRIM54, TSPAN11, TSPAN2, TSPAN5, TXNRD2, VIM, WASF3, WNT9A, YPEL1, ZCCHC24, ZNF233, ZNF423, ZNF467, ZNF704, ZSWIM5

Column: supp_gad.349585.122_Supp_Table_3.xlsx-Human_qPCR_primers-Supp_Table_3_Description_of_various_reagents_used_in_this_study
Caption: Supplemental Material
Genes (7): ACTB, CXCL1, CXCL8, ICAM1, IL1B, IL6, SELE
